Paper: PMC7149335
Gene lists read by software from the paper's tables and supplementary files (Rummagene). Names were converted to human gene symbols, whatever the organism studied; row order is not kept.

Column: main.nxml--Name_s
Genes (7): OTUB1, OTUB2, OTUD1, OTUD3, TNFAIP3, VCPIP1, ZRANB1
